Paper: PMC13662350
Source: Rummagene, which extracts columns of genes from supplementary tables. Genes are given as human symbols even where the study used another organism, and not in the table's order.

Column: sj-xlsx-3-alr-10.1177_25424823261466619.xlsx-Sheet1-HSPA1A
Genes (91): ACBD6 ACTG1 ADRA2C ALG9 ALOX5AP ANGPT2 APH1A ARF1 ASPA ASXL1 ATM ATP13A2 B9D1 C1QA C1QB C5AR1 CALM3 CAMK2G CAPNS1 CCNA2 CD163 CD68 CDKN3 CHI3L1 CIRBP COX7B CREBBP CRH CRYAB CYBB CYP26A1 DNAJB1 DOCK3 DUSP6 FAS FCGR2A FGF12 FIS1 FLT3 FTL FTO HSPB1 IGF1R IMMT ITM2C ITPR2 KLC1 MACF1 MAG MECR MS4A6A MSH6 MSTO1 NEK9 NFKBIA NMNAT2 NRXN3 OMG PARL PCSK1 PEX6 PI3 PIAS2 PKNOX1 PLD3 PLEK PPARGC1A PRKACB PRPS1 PTPRM RAB5A RAB5C RBM14 RBM17 RORA SCG5 SCIN SDCCAG8 SDHB SGSH SMAD4 SNAP25 SPP1 SST STMN1 STMN2 TAB2 TAC1 TBC1D7 TF TGFB2
